Paper: PMC7649666
Source: Rummagene, which extracts columns of genes from supplementary tables. Genes are given as human symbols even where the study used another organism, and not in the table's order.

Column: czaa102.nxml--Unnamed_0
Caption: sink with running water, and this was reported as a barrier to HH compliance (**Table 3**)  Observation of ward infrastructure for HH using Health Facility ChecklistTHC1THC2THC3THKMCSHC1SHC2Corridors or other areas with points of careTHNSSHNSTHM1SHM1
Genes (6): SHC2, FYB1, CCDC47, WAS, COG6, SHC1

Column: czaa102.nxml--Room_no_ID
Genes (7): FYB1, SHC1, TTC21B, COG6, CCDC47, SHC2, WAS
